Paper: PMC7139681
Gene lists read by software from the paper's tables and supplementary files (Rummagene). Names were converted to human gene symbols, whatever the organism studied; row order is not kept.

Column: cancers-12-00594.nxml--Gene
Caption: The association between each individual LTL-associated SNP and STS risk is shown in **Table 2**  Individual leukocyte telomere length (LTL)-associated single nucleotide polymorphisms (SNPs) and soft tissue sarcoma (STS) riskACYP2PXKTERCNAF1TERTOBFC1CTC1ZNF208ZNF676DHX35ZBTB46
Genes (10): DHX35 PXK ACYP2 ZNF676 STN1 ZNF208 TERT NAF1 CTC1 ZBTB46
